Source: Rummagene, which extracts columns of genes from supplementary tables. Genes are given as human symbols even where the study used another organism, and not in the table's order.

Genes (24): PSMC1 YES1 NDUFB7 LYN MARCKSL1 ARL6 REP15 FYN NAA40 DEGS1 RP2 ZNRF2 LANCL2 SRC FRS2 NDUFAF4 ARL2 RNF11 ARF6 NOL3 SCYL3 GNAZ MARCKS DDX46
Column: JEV2-11-e12196.nxml--Protein_name
Caption: To calculate the docking scores of NMT**1**  The feasibility of 26 octapeptides as substrates of N‐myristoyltransferase 1 (NMT1)LYNGNAZRNF11YES1RP2FYNFRS2SRCLNPARF6DEGS1PSMC1MARCKSL1MARCKSLANCL2REP15NDUFB7NOL3DDX46NAA40ARL6SCYL3ZNRF2NDUFAF4ARL2SRC(G2A)

Paper: PMC8982324
